Paper: PMC12376509
Gene lists read by software from the paper's tables and supplementary files (Rummagene). Names were converted to human gene symbols, whatever the organism studied; row order is not kept.

Column: ADVS-12-2413473-s002.xlsx-Table1-Symbol
Genes (7): HOMER2 STK11 CLMB TTC23L CD28 EXD3 ZNF474

Column: ADVS-12-2413473-s002.xlsx-Table3-GeneID; ADVS-12-2413473-s002.xlsx-Table3-Symbol
Genes (77): FAM227A IDI1 SPTBN2 ZNF474 CDKN2C MIPOL1 SMIM45 PMEL NPTN DHRS7 LRTM2 C21orf58 HECTD4 SCARA5 CSRNP3 SORBS2 PLEKHM3 PCDH10 KCNN2 CCP110 MAP3K10 SYMPK KLLN KCNQ3 CCNL1 PTPN21 ZFP36L1 IZUMO1 CCDC62 ACOT7 TRIM2 ADGRA3 RFESD MEX3D HAVCR1 AKT1S1 DENND2C PLEKHJ1 SNRPD2 AHI1 NUP98 TMEM268 AP1G2 RIPOR1 C1orf226 MAST4 CNN1 SSUH2 SERPINA3 VPS9D1 ENPP3 KCNH3 TMEM74B ABHD3 LTB4R2 POMGNT2 FBXL19 C2CD4D RPL18 IGSF1 ZNF165 COG2 WARS1 GPR156 IRAG1 B3GALNT1 HARS2 ZNF611 GCNT2 CCDC177 ACP5 UQCRHL FAT4 CPS1 CFL1 SLCO1B3 KBTBD4

Column: ADVS-12-2413473-s002.xlsx-Table4-GeneID
Genes (1353): MDGA1 JDP2 E4F1 TRUB2 MPP7 TRIM52 CDH11 POLM UBE4B PPT2 PLEKHG2 OTUD5 QSOX2 ARL4A ZFP91 MVK ADCY2 SPRYD4 JRK RBAK MICOS10 HEBP2 MBNL3 ID1 ZNF594 ZNF12 TSPAN14 RPS6KL1 COL5A1 METTL2B WTIP AGO4 JADE2 RASSF9 N4BP2 SUSD6 PAWR EXOC5 PFKFB2 ANXA13 NUDT9 CD276 EMSY TTLL11 PTGFRN FOXN3 RASA3 ZNF587 EPM2A MB21D2 CPNE3 TM4SF1 PTGIS SUN3 NDRG3 TMEM109 RBM22 ZNF681 PHACTR4 ISCA2 ADGRG6 PLK2 SPR WNT5A TMEM167A GNL1 EIF3F CS NCEH1 MOK DYRK1A PACSIN2 P4HA1 DDX6 ATP8B3 EPHB2 PIP4K2C RAB11FIP1 RBM5 ZNF483 DOT1L ARID4A ABCG8 CD24 MAP3K9 ADAR ANKRD33B TMEM38B XTBD1 DDX47 MED20 RIF1 DPH3 GSK3B IER5L GBP2 SOX4 ARPP19 SLC25A17 UBXN6 GNAO1 SYNCRIP SEC14L1 PSMD11 RXRA PAFAH1B1 LMLN PDS5A LPGAT1 GATA2 PTPRF ANOS1 CNOT6 RNF121 RETSAT NOB1 SPRED2 TGFA RAB3GAP2 SLFN12L BTN2A1 UBE2H ADAM7 TSPAN9 LIG1 UBQLN4 NT5C3A APBB2 PMS2 CLVS1 LIF ROCK2 KLF9 NCBP3 PRKAR2A SNTB2 TBL3 RPAP1 MKLN1 TUBB TMEM231 UGCG YWHAB FUCA2 PLEKHB1 ADPGK XRCC3 AGAP1 SNU13 RFC3 PGBD5 TAGLN SNAPC5 CCDC50 ZMYND8 SMG7 UBAP2 ERO1A UHRF2 PODXL EHF SPC24 IFIT2 SRSF3 SAMD8 FMN1 ZNF566 STMN3 ZNF530 XDH SLK KCNK5 PDP2 ZC3H14 PGRMC1 GATA6 TNRC6C SASS6 GRWD1 CD99L2 MTMR2 XIAP NAA35 CKAP5 CSTF1 CRYZL1 CACNA2D4 AKT2 RNFT2 LRRC75A FAM3C RAP1GAP2 G3BP1 NALF1 POLD3 TGFBR1 SF3A1 WASF2 UBA6 MIS12 IFT70A HSD17B11 PLEKHA5 UCK2 FHIP1B FASTKD2 ICOSLG IGDCC3 ADD2 VCAM1 AOPEP POLR3H NTM MS4A4E AHNAK MYLIP QSER1 MARCKS ANKRD12 CFL2 ZNF551 MCM3 PPME1 GSTCD THSD4 MED21 VANGL1 XXYLT1 CARHSP1 ZBED3 CHMP4B SLC35D1 ISM1 SPATS2L GALNT7 EIF2B2 TGFBR3 SLC7A5 ZKSCAN1 ZNF543 TCEAL9 TFDP1 FOXK2 TNFAIP8 DNAJB1 DDX1 ZNF462 EXOC2 IFFO2 VMA21 STAM FGFRL1 GYG1 NAPG AGO1 CYTH3 DYNC1I1 TGM2 ITGAV PAG1 CCDC32 FEM1B TUSC3 ANO6 LIFR RLIM KIF3C OASL TNFRSF19 CHCHD3 MYO10 DUSP6 MARCHF6 RC3H1 CSGALNACT1 TUSC2 CIMIP5 ZCCHC10 DDX21 ALDH6A1 CEP170B AREL1 SAV1 PITX1 EIF3E ZNF623 TERT ZNF563 STOML1 RAB31 MTERF1 PUDP YY1 SUPT16H CCNC CBX7 ACOT9 NEK9 PAX7 DDX3X DSG2 MTDH KIAA1143 PSMF1 NFIC SMNDC1 ARL3 NUFIP2 ISM2 AMMECR1L ZNF75D DLAT YES1 ZC3HAV1 FBXO32 MRFAP1L2 GRPEL1 FLCN CASP8 ANKS6 CLEC19A POLDIP2 DCUN1D5 PANK3 RALGAPB MORN4 OXR1 GGA2 GXYLT1 DENND6A IGF2BP2 KLF13 ENDOD1 FKBP14 GAPVD1 ZWINT LLPH MIER1 MAPRE3 ANLN PRR22 MCUR1 CBL NOLC1 STMP1 MDM4 IFT22 CPOX SLC5A3 CDKL5 ITPRIPL2 TTL RUNX1 ZDHHC24 SSPN GNAI3 STC2 TWSG1 FBXL4 S100A16 CBLL1 EID1 ZNF397 SBNO1 MACF1 NOL10 SEC63 ZNF133 GLO1 DAW1 KRAS SNX1 HSBP1L1 SPAG9 RPL28 GMFB SEPTIN11 ZNF362 CCDC137 CERS6 PPM1E EPS8L2 TCF24 CBFB MAGT1 TRAK1 STAT1 VWDE NBEA ANAPC7 GOLGA4 LPP CSTF3 ITGA6 SPAST ZNF343 CACUL1 MRPS27 TAOK1 CLOCK DNAI4 H2AC6 PJA2 RCC1 EVA1A MRPL3 FN1 SLC38A12 YAF2 BNIP3L BMI1 ROBO3 STK17B ABLIM1 PLBD2 MAPK1 STX16 GPR173 RNF24 TRAF6 SRGAP1 GCFC2 BBC3 MGLL SH3PXD2B JPT2 CNIH1 IBA57 SYT11 VSTM4 ATP5PB IL31RA ELF2 CRNKL1 STX7 AGO2 CADM1 RBM26 ITGA1 RPAP2 DNMT3A NUPR1 DHX8 CHMP1B PLCG1 PDP1 LGALS8 TMTC3 PFAS TBC1D14 CMPK2 SULT1C4 CYB561 TMT1B CLTC RBM28 PAFAH1B2 NACC2 YLPM1 KPNA6 CDC25B CHID1 HNRNPUL2 SNRPD3 MTHFD1 CDK6 SLC35E1 SSRP1 ALDH3A2 CORO2B THRAP3 B4GALT5 SWAP70 LAMC2 HSD17B4 TIMP2 HNRNPA0 DST GUCD1 CRY2 SGMS2 FAM111B USP25 PTPN11 SAMM50 DPY19L1 SC5D GEM CCDC134 SCML1 SEC31B SPTBN1 THBS1 BCL9 SRPRB THEM6 RREB1 CERT1 RPS6KA3 TRIB1 MCTP1 SLC60A2 GSKIP NPM1 RPL22L1 SMU1 GFOD1 SELENOI CTDSPL HADH ENTPD1 GPN2 TMEM107 FYCO1 ADIPOR1 RIMS3 EPC1 MTFR1 METTL16 MED19 ZNF324B IGF1R SSR3 RCAN2 ATF6 EIF3A FBXO45 ETNK1 RAB3GAP1 ENOSF1 TSC22D3 EYA3 USP45 SEC62 FZD3 CEP57 ITGB1 RNF168 TEDC2 TCP11L2 CALM1 DMBX1 ARID5B CPSF7 LEPROTL1 E2F3 SLC7A11 NUDCD3 LIPG GPATCH2L MMP14 PTK7 RTF1 H2BC21 ARIH2 B4GALT1 GOLM1 COPS6 ERLIN2 STX3 TTLL5 RBM8A TMEM163 GMEB1 UHMK1 SYT8 CBLB EMC1 ARHGEF39 NUP50 CYTH2 PLXNA1 GLMP GOLGA7B SERTAD2 MED9 FSTL4 MDK SETD7 NFATC2 BAHD1 SLC7A1 KCNK6 ZNF703 ELAVL1 EIF3M DCTN5 MYH10 NT5E GLTP SCAI NKAIN3 SMC1A CHURC1 UBE2K PSAT1 DNASE1 ACADM PTGS2 RAB38 EIF2AK2 UQCRB GNG2 PLEC HMG20A RPS23 DCAF10 HOXB4 GPX8 PHC1 ACAD9 TMEM127 TRPM7 HSD17B12 MRPL58 XRCC2 RNF144B DPM1 GJA1 FADD SLCO2A1 SLIT2 GRK3 TMEM192 AP5M1 DCAF6 LUC7L3 CMIP EI24 ZHX1-C8orf76 MLEC ARL6IP1 UBP1 HFE SLC20A2 CX3CL1 YTHDC1 PTP4A2 ELK3 CD59 SNRPD1 PARVA SERPINE1 ANXA6 KIF1C MOB4 ANKFY1 SNAI1 FAM241A FAM220A KRT8 NEO1 ADSS2 PTPN14 PAK2 CABP7 C9orf78 RIMOC1 UBXN4 SGPP1 GRB10 DCUN1D2 PNO1 AMOTL1 BBX FOXJ3 RAB8B KICS2 KLC1 BACE2 YWHAZ WIPF2 UBE2V2 GINS3 CANX TOMM20 USP13 ZNF687 IGFBP3 DEK NKAP ESYT2 SNAP25 ZNF146 EFHD1 ARHGEF35 AACS CLPTM1L PDCD11 AFF4 SPIN1 TECPR2 RAB22A XPO7 ZNF320 RWDD1 FAM3A TIFA FLNC ARRDC3 DGCR2 HNRNPR LEPROT SH2B1 RYBP GMPR2 VLDLR RTL6 GPX1 MTPAP EXO1 ADGRF3 LANCL2 TFPI ILF2 ZNF141 BCL2L1 SEPTIN8 SEL1L BST2 FHIT UBL3 ARF6 DAZAP2 LGALSL GABPB1 RBMXL1 PPP2R2D UBE2G2 SINHCAF ANKRD29 H3-3B ELFN2 MAVS ENC1 BCAT1 AP1AR IMP4 KNOP1 LAMC1 NT5DC1 TLCD2 PLS3 DSTYK PDSS2 CAMK2G LRRC3 SERINC1 UBE2G1 ZDHHC16 ZNF503 NR3C1 ENY2 NAA50 PTBP3 HAPLN4 TIMP3 HMGN4 ZBTB46 STK40 CCDC136 ARHGAP19 PARP15 ARIH1 SNED1 YIPF3 BIN1 ATPAF1 DNMBP MRPL32 POLR1F ZC3H12C ZFYVE21 ZNF829 RAD51D BEST1 EXT1 F2R SAMD4A UQCC1 ARK2N CHST3 ICMT GPR176 CAD RTL5 RAB15 KLF4 VPS26A DENND3 MTHFD1L UBE2R2 TMEM245 KSR1 PRRC2C CEP250 ARF3 NIP7 RFWD3 ILF3 PPP1R12A UBA52 RNF44 TMEM252 EPN3 TPD52 JUN PPFIBP1 REEP1 ENTPD4 NUTF2 REPIN1 ZDHHC3 THUMPD1 RACGAP1 ANTXR1 DDIT4 ZDHHC17 UBASH3B MZT1 STYK1 ZMPSTE24 SEMA4C IQGAP1 GINS1 PDE12 MTO1 ZNF891 TPPP COQ8B SLC12A2 HSPA13 SOS2 LUC7L TMOD3 MCC CCDC80 BCLAF1 BTD CASC3 HPCAL1 ENPP1 NFIB CHMP3 NECTIN1 AGPAT1 RANBP10 BZW1 ZNF787 MLLT6 POM121C NCOA7 SRF ENTPD7 EMP2 THG1L ATL3 TBC1D12 ROBO1 PLCXD1 SHROOM4 ZNF510 ANP32E KLHDC10 ADAM19 MRPS18B SH3BP2 WDR27 NR2F1 SLC39A14 SH3PXD2A JARID2 FOXRED2 PUS7 RELL1 ZNF486 GIGYF2 KRABD5 HYDIN LOXL2 EMB KCNN3 ARL5B CYP2R1 LMBR1 PDK3 NEDD4 NRBF2 CSNK1G3 PVR NUDT5 NXT2 ITPR3 UBE3A KLF6 RHOV MBOAT1 LRP12 MAP3K3 CYP1B1 ZNF134 TMEM187 TFAM NFE2L2 ETV4 ZNF75A GNG11 MAPK8 DUSP5 USP46 INHBA METAP1 TMEM184C ZNF664 AP1M1 HOXB9 APOL1 KCNT2 SETD1B BMPR1B MLPH KRT86 FOSB ZNF611 NXPE3 ANKH KDM2A CDT1 IL24 SYAP1 ZFC3H1 EXOC6B LMAN2 SCX BAHCC1 GNAS SESN2 SRSF6 TBC1D4 ASXL3 DDX52 PCBP2 FAM120B NUDT16 OTUB2 PALS1 HAP1 FANCC ARID1A RTRAF RMI1 TENT5C ZNF439 SERBP1 DCPS ZBTB10 VPS26B RSRC2 SLC25A12 XIRP2 ATOSA TANC2 RANBP17 VCPKMT GAD1 IGF2BP3 EBPL PDGFA NR1D2 MAFG RRM2 KIF2A HOMER2 NKPD1 RND1 SPTBN2 PRKAA2 SLITRK6 EP400 GIPR POLR3D CAMK1D DCAF8 AGGF1 RAP1A AIDA PITPNB ST3GAL2 BATF TLR6 WDR6 CLSPN TBP SERINC3 IRS2 CAPRIN1 STEAP3 MPST TBC1D8 USB1 IMMT SLC6A6 ASMTL GCN1 BPGM UBE3C RUNX2 CMKLR1 PIK3CD KTI12 SLC16A7 AMMECR1 HSCB C1QTNF1 HEATR3 PRKCA PHETA1 SUB1 KIF21A ATOSB PRSS23 IKZF3 RND3 MTA1 PPAN IGSF3 NRAS HMOX1 DPP8 ZNF121 NRP1 MPI MIA3 ZNF414 PTDSS1 ZNF250 ARHGAP40 SLC12A5 TRIM44 FAM204A DENND1B CEP78 CTNNBIP1 ATP1B1 CBX6 AZIN1 TRMT11 ACVR2B CHRNB1 CLMN ZXDA KIAA1217 MLF1 BCL2 LUC7L2 HCFC1 ATG16L1 SH3RF1 ACO1 PLAGL2 TRIAP1 KITLG MBNL2 MAP4 GNG4 POLR2J SLC26A2 PCNX4 CHD3 GLYR1 SCAMP1 MRPL30 UBE2A TAPT1 EXOSC2 MED24 DMPK PDCD2 ZNF578 ZNF317 NOD2 FAM217B SHISA4 OTULINL PRKCI QTRT2 ZHX3 SLC30A6 ATP6V1C2 EIF3I RSKR SPTLC2 NPRL2 TMED2 SORL1 TRIM65 ARMC1 SLC39A9 GOT2 ETS1 PIK3C2A ADM RAN ANKRD13C ITSN1 TEAD1 ASXL2 FOXF2 CRYZ SNX22 NCS1 PLCE1 FAM20B DNAJC3 GALNT2 GPSM2 RHOBTB3 CREB3L2 PPTC7 FNDC3B REPS1 SNX16 BCL2L2 TP53INP2 PPP6R3 GRSF1 ELMOD2 STXBP3 CHMP2B MAPK6 C22orf39 SEC24C ARC SMAD3 PRRX1 TAF7 RNF125 FSTL5 FOS SHISAL1 MAPK14 MAPT PHLDA1 BCL2L11 PDPR NUDT4 ZNF512B LPCAT2 FADS2 PCBP3 SSH1 ID4 GTF3C3 PEG10 FARP2 SIRT1 CELF1 PDPN TMEM115 ENTPD6 EMP1 NIFK SOX12 NUP153 RMND5A EVI5 MTMR12 MRPL42 MNT RBM27 FEN1 PCYT1A ANK3 DYNLL2 REEP5 MED1 UBE2D4 SFT2D2 MAP3K2 EREG ZDHHC18 ATP2B1 CDS2 HSBP1 GATAD2A HARS1 SOAT1 MAL2 PNPLA2 MEGF10 ATF7 ITCH HS2ST1 SLC43A2 PNMA8A PNMA1 TSN PMEPA1 TYW5 DICER1 CCDC9B GALNT10 SPRING1 TMEM263 TMED10 TBC1D32 AKAP9 DHTKD1 SLC25A38 OAF PARM1 LIN7C TCF7L2 PRKD3 POU2F2 PAXIP1 DNAL1 RARRES1 TMEM18 SLC38A1 POLR2K SMAD5 CBX5 ANAPC16 PIP5K1C SREK1IP1 MTCL2 EFNA5 CRTC2 SERHL2 TMOD2 JAG1 RRAD CALU ATXN1 KCNF1 ERH LRRTM1 GABRA3 IRF2BP2 ANGEL1 R3HDM4 OTULIN STON2 DLL4 MTX3 INSYN2B SART3 EHD2 RBFOX2 DCUN1D1 SNX19 ENKD1 TNS2 TAF1C VPS35 NDUFB9 DCUN1D3 TNFSF10 CCDC6 SCGB2B2 CHN1 LTO1 NKTR RBM38 CCDC200 ZNF346 ILRUN SGPL1 SEC22C PPP1CB EIF3J APOL6 STT3A ADAMTS1 ALAD ACOX1 ERG LOX UCHL3 VWA2 TSLIG3A PIP4K2A MRPL51 CRKL RTKN MRPL35 CBX8 RBMS2 C1orf216 TCEA1 HSPA9 ZNF217 AP2B1 MED23 GIGYF1 TMUB2 KCTD20 GRAMD4 SH3TC2 APP PGAP1 HAUS2 FAM168A NECAP1 FAF2 SLC29A2 ZNF226 NIN SLC27A4 CLUH PYGO2 SCUBE1 SUSD4 ITGB3 ZNF850 FAR1 CD38 MAP3K20 MOB1A PIK3R1 FARP1 EVC PGAM5 TTC17 EDF1 RGS17 SERINC2 ETS2 TFCP2L1 MAP1B CCNYL1 NSL1 EIF2S1 C12orf42 ZKSCAN5 ECSIT CTDSP2 BTNL9 TMEM123 JPT1 PURB SF3A3 HACE1 TMEM200B LACC1 MICAL3 GTF3C4 CMPK1 TBC1D16 CCNB1 CDK1 SELENOM

Column: ADVS-12-2413473-s002.xlsx-Table4-Symbol
Genes (1358): IFT22 PUDP ERLIN2 SRSF3 STEAP3 NKTR NAA35 AGAP1 GRPEL1 RPS6KA3 CEP57 PPT2 KITLG SPRYD4 EMP1 RNFT2 ITGB3 CLOCK PFKFB2 CTDSP2 ENTPD4 UBL3 ICMT ROBO1 BATF GIGYF1 SEPTIN11 RPAP1 DPP8 IFIT2 ENTPD1 VPS26A GABRA3 MAFG MAPK6 SNX22 NT5C3A ZNF75A FSTL5 ETS1 NAPG PNMA1 SF3A1 ANP32E HSBP1L1 KCNK6 SERTAD2 SOAT1 BCLAF1 CD59 CRYZ CPNE3 SPTBN1 CDT1 VMA21 CCNYL1 PRSS23 RGS17 MRPL30 EIF3E RMI1 KIF3C PTBP3 FASTKD2 MBNL3 DSG2 ELAVL1 FAM168A QTRT2 ANO6 SLIT2 GRB10 NUDCD3 CCDC136 SLC12A2 CLMN PACSIN2 GLMP LPGAT1 NUDT16 SDHA PARP15 ATF6 PDGFA PLS3 REPS1 ATXN1 DSTYK MAGT1 RC3H1 ADSS2 H2BC21 SNRPD3 UBXN6 AIDA SOX12 SCX PRKAR2A SAMM50 EHF KCTD20 SH3BP2 EPN3 FARP1 STYK1 MAP3K2 HMG20A FOSB POLM DPH3 FN1 CCDC9B ADD2 ACOX1 RPS23 WDR27 ANKH ACADM ZNF397 IKZF3 TMEM192 ASMTL USP13 SNAPC5 SMC1A AP5M1 GPX8 TBL3 HPCAL1 ARMC1 ZHX1-C8orf76 AOPEP MB21D2 DENND3 GNG2 SOS2 DNAL1 UBAP2 TUBB DMBX1 ATPAF1 RCAN2 ZNF250 MOK ZC3HAV1 TBC1D14 CCDC32 CHID1 NEO1 SULT1C4 AFF4 ZNF503 PFAS AMOTL1 FGFRL1 MED19 CCDC137 STC2 ID1 HAUS2 TRUB2 ARL6IP1 ENPP1 CAST MIS12 RNF144B UHRF2 STX3 ANXA13 KCNF1 TIMP3 FUCA2 DNASE1 ITGA6 ATL3 GATA6 ARIH2 DNAJC3 PRKAA2 DDX3X RBM8A APBB2 YIPF3 HEBP2 DCPS VPS26B PJA2 INSYN2B PLBD2 ATOSB ESYT2 ZBTB10 AP1AR TENT5C SH3TC2 TTLL5 HSD17B12 CEP250 GTF3C3 SESN2 MCTP1 UBE2K TAOK1 ENC1 RREB1 EID1 SPAST TCF24 METAP1 PALS1 FADD FSTL4 ZDHHC24 TMEM107 HOXB9 PRKCI OTUB2 GAPVD1 PLCE1 PIK3C2A NBEA BBC3 EPC1 NXPE3 GALNT10 LRRTM1 ZNF343 CHMP2B SPC24 SINHCAF MAP3K20 NCS1 NUDT9 JPT2 BCL2 RAB8B SLC7A5 CCDC50 NUP50 LIN7C EI24 ZNF530 STX7 BCL2L11 UBE2V2 TSC22D3 ZNF611 SORL1 SUSD4 THSD4 HYDIN ZFP91 P4HA1 PTGS2 PNO1 MED1 DCAF10 FNDC3B CKAP5 RPL28 ARRDC3 DENND6A BZW1 TEDC2 SCGB2B2 GINS3 RBM38 MOB4 MARCHF6 FAM3A POLR2K ENTPD6 ARF3 E4F1 ILRUN MRPS18B ANK3 TTL ITGA1 EREG EXT1 OTUD5 DNAJB1 NSL1 STXBP3 TSPAN9 SERBP1 MBOAT1 YWHAB SBNO1 CCNB1 ZNF594 PLAGL2 REEP5 ZMYND8 FHIP1B DDX21 SLC35E1 FBXO45 STMN3 ACOT9 FAM111B MLPH RAN TTC17 SEC31B ZNF563 PYGO2 KRAS EIF2AK2 GCN1 SUB1 GPR176 FAM220A LTO1 ZCCHC10 XDH IRF2BP2 MPST ZNF462 TFAM SMAD5 LMAN2 RNF43 ZNF217 ATOSA MED24 ZNF414 PDK3 RBFOX2 CBFB ST3GAL2 ZDHHC16 CDK1 MTHFD1L TFDP1 ADAM7 EXOC2 CBLL1 SPRED2 MTMR12 S100A16 RALGAPB FOXF2 TMEM38B EPHB2 ARHGAP40 PHC1 PODXL APOL1 CALM1 GALNT2 LGALSL RAB3GAP2 PDP1 TERT RPL22L1 GMFB NCEH1 BNIP3L NECTIN1 LOX EIF2S1 STOML1 TIMP2 XIRP2 TRIAP1 ARL5B CARHSP1 CABP7 TNFSF10 SNTB2 C22orf39 ZNF512B TMEM184C POM121C PDCD2 SHISAL1 RFWD3 TGFBR3 AGO2 ERO1A INHBA TRIM44 RASA3 LOXL2 POLR3H HSCB SSR3 PARVA KLF13 AREL1 TECPR2 PGBD5 GMPR2 ATP6V1C2 SMU1 ARHGEF35 XTBD1 RWDD1 TMEM127 IL31RA NRAS TUSC3 VPS35 GRWD1 MRPL51 NPRL2 RACGAP1 SCAMP1 TYW5 SLC16A7 RTL6 UBP1 JUN HOXB4 RND1 ZCWPW2 ZWINT BAHCC1 UBE2A ZNF146 ATG9A CMPK2 EIF3J PLEKHG2 GTF3C4 DDIT4 NALF1 RNF125 RAP1A ARID4A SIRT1 DYNC1I1 USP46 PGAP1 SLC29A2 IFT70A SF3A3 CYTH3 GMEB1 MAPK1 TGFBR1 RBMS2 UBE3C ARPP19 UHMK1 RYBP FYCO1 F2R ALAD SEC14L1 FKBP14 MAPRE3 CRKL RCC1 PEG10 GIPR ILF3 CCDC80 UBA6 EBPL ELK3 DDX52 PPP6R3 JRK RXRA EIF3I RAB11FIP1 HSPA13 ZNF891 DDX1 CALU SSPN IGSF3 RBM5 PIP4K2C CMPK1 PRRC2C ZNF320 CHMP3 DLAT ISCA2 DHTKD1 ENTPD7 FEN1 CHN1 TUSC2 PDCD11 GOLM1 MPI CBX7 PLK2 UBE2G2 ZNF587 CLSPN N4BP2 GIGYF2 EMB EPS8L2 OTULIN HAPLN4 ANOS1 TCP11L2 TMOD2 CERT1 SSRP1 ZNF543 SEC22C FLNC DDX6 RTF1 SH3PXD2B DCAF6 C9orf78 NR1D2 TMEM245 CMIP CHURC1 ZNF439 KSR1 CRNKL1 MIER1 UCHL3 EPM2A TMTC3 SPTBN2 BAHD1 BST2 LPP STAM IGF2BP3 CACNA2D4 NDRG3 EDF1 ZNF346 FOXK2 DCUN1D2 PLEKHA5 ERG SYAP1 GNAO1 IMMT EIF3A NUP153 SPIN1 JDP2 KCNT2 NDUFB9 MLF1 GBP2 PLEC PUS7 LMLN DGCR2 NPM1 SLC25A12 DAW1 TRIB1 TRIM52 SLC30A6 RAB31 RUNX2 ZNF687 POLD3 TPD52 ADGRG6 TLR6 TMEM109 USP45 MTA1 BTN2A1 SASS6 MRPL58 ZDHHC17 SSH1 METTL16 STK40 EXOC6B AGGF1 IGF1R MS4A4E THEM6 ZNF483 NIFK H2AC6 SLC38A12 TRAF6 EMSY PDPN PIK3CD SERINC3 ITGB1 CD24 MNT RAB15 AGO4 FLCN B4GALT1 PTGFRN PLXNA1 ETS2 BCL2L2 CCNC AZIN1 STK17B DNMBP AKAP9 TBC1D8 NCOA7 GJA1 NUTF2 LEPROTL1 FZD3 PNPLA2 COPS6 PDSS2 SCUBE1 NOB1 JAG1 EVA1A SLC43A2 SHISA4 ANKRD33B NT5E FOXRED2 ZNF12 IGF2BP2 NKAIN3 FAM3C TNFRSF19 GATAD2A CDK6 PVR TCEA1 ATP5PB SMAD3 SHROOM4 MTO1 CBX5 DDX47 ZNF703 RAB3GAP1 PSAT1 RIMOC1 EFNA5 SAMD4A R3HDM4 AMMECR1 SNX16 OAF AMMECR1L ALDH6A1 ROCK2 SPRING1 KLF6 LRRC3 AP2B1 WASF2 ZNF681 SEMA4C APP PPFIBP1 ENKD1 ICOSLG TAF7 ZXDA NFE2L2 NRP1 TFPI TSPAN14 TBC1D32 TMOD3 RRM2 SPTLC2 CD276 CHCHD3 NKPD1 ECSIT ZNF362 COQ8B IQGAP1 GNG4 SNU13 SLC35D1 HNRNPUL2 MKLN1 NCBP3 PGAM5 LACC1 ANTXR1 ID4 CFL2 SMNDC1 ARL4A PPAN RRAD THBS1 GPR173 CLTC ZNF75D MTDH ISM2 LEPROT STMP1 METTL2B VLDLR FEM1B MTPAP EXOC5 MMP14 OXR1 ANXA6 ZC3H12C GRSF1 CYB561 CD38 CPSF7 MDM4 CCDC134 AGPAT1 IMP4 HCFC1 MTMR2 SLC5A3 IBA57 ATF7 GNG11 YY1 LUC7L NFATC2 RBMXL1 DYRK1A EVI5 CELF1 ENY2 NFIC SERHL2 MORN4 SRSF6 TMEM187 GLTP TSN CEP78 ARHGAP19 IER5L CCDC200 TBP GOT2 STON2 HADH GPX1 CYP1B1 FBXL4 TBC1D16 EMC1 APOL6 LUC7L3 ROBO3 MTHFD1 RETSAT RIF1 MCM3 KTI12 GNL1 RBM26 ITPR3 ZNF850 ADAM19 B4GALT5 MAP3K3 UBQLN4 CHD3 SPR PPP2R2D SYNCRIP MCUR1 TRPM7 DHX8 THRAP3 GATA2 ABLIM1 ARL3 ZNF829 CBX8 TMEM263 SLK PIP4K2A TNS2 SAV1 RELL1 RBM28 CLEC19A VWDE CIMIP5 SCAI ARID5B ZBED3 ADPGK SLCO2A1 SFT2D2 CAMK2G HMGN4 WDR6 CYTH2 RSRC2 SEC24C MED20 MLEC TLCD2 PCNX4 ASXL3 BEST1 MAP3K9 KRT8 TMEM200B BTNL9 MDK HSD17B11 ANKS6 REPIN1 TAGLN PITPNB CDKL5 HMOX1 QSER1 MAPK14 CMKLR1 GSK3B LMBR1 SLC12A5 SLC6A6 PHLDA1 NTM ATG16L1 ZDHHC18 TANC2 HARS1 TMT1B NT5DC1 RBAK MAP1B ENOSF1 ARID1A SLC27A4 TMEM163 GAD1 ADAR PHETA1 CHRNB1 HSD17B4 TMEM167A SLC26A2 GLO1 TFCP2L1 MICOS10 PNMA8A GEM C12orf42 PLEKHB1 KIAA1143 POLR3D PIP5K1C SH2B1 MAPK8 ITSN1 PPME1 PIK3R1 CHMP1B KPNA6 USP25 FAM217B CAMK1D SEC62 TAPT1 HS2ST1 DNAI4 TBC1D12 BMI1 ARK2N NOLC1 USB1 GSKIP ELMOD2 CYP2R1 SMG7 RTL5 WTIP GINS1 RASSF9 ITGAV RBM27 ZNF134 UBA52 CERS6 CS SPATS2L SLC38A1 FBXO32 LANCL2 SOX4 SLC25A38 WIPF2 CTNNBIP1 ACO1 GUCD1 UBASH3B MPP7 FAM241A EFHD1 PANK3 BCL9 TWSG1 CRYZL1 NOD2 FAR1 NACC2 RARRES1 YES1 TIFA FAM120B GYG1 GNAS SLC60A2 PCBP2 NEDD4 CORO2B VWA2 RNF44 PTGIS CDH11 TRMT11 MED21 ZNF226 PAWR PDP2 PTDSS1 CRY2 LIFR CREB3L2 SH3RF1 MAP4 SEC63 STX16 ANKFY1 ZNF510 PTP4A2 MED9 FADS2 ZNF551 DICER1 GOLGA4 KCNK5 SWAP70 SYT11 ENDOD1 ANGEL1 DCUN1D5 UBE3A CSTF3 UBE2R2 ATP2B1 SLC25A17 CAPRIN1 ARF6 GRAMD4 UBE2D4 LIG1 DPY19L1 SYT8 ZNF133 VANGL1 ABCG8 IL24 CBLB RTRAF HFE SH3PXD2A DLL4 DAZAP2 ANKRD12 YWHAZ PTK7 KLC1 PITX1 ARHGEF39 NR2F1 CHST3 BACE2 LPCAT2 DUSP5 CASP8 CANX HNRNPR SNRPD1 AHNAK EVC PDPR KRT86 SUSD6 NIN ADIPOR1 DCTN5 GSTCD C1orf216 HOMER2 SGPL1 MYO10 MRPL3 PCBP3 GABPB1 SLC39A9 TRIM65 ARIH1 PPP1R12A SETD7 ADM SLFN12L SLC7A11 FAM204A MED23 GOLGA7B RIMS3 TTLL11 BIN1 MRPL42 ZKSCAN1 SRPRB BBX NUDT4 PGRMC1 CBL ZNF664 TNRC6C MLLT6 ZNF787 MVK BPGM RAB38 SERINC1 RHOBTB3 ZDHHC3 SGPP1 POLDIP2 SERINC2 ZMPSTE24 XIAP GPSM2 G3BP1 ZNF121 RAB22A UBE2H TMED2 MTERF1 MTCL2 ZNF141 THUMPD1 CX3CL1 NUFIP2 PAK2 ADAMTS1 MOB1A PLCXD1 TMEM115 BCL2L1 OTULINL SART3 LUC7L2 RPAP2 IGDCC3 DYNLL2 YTHDC1 HSBP1 BTD TRAK1 DNMT3A ACAD9 LRP12 PTPN11 RNF121 VCPKMT CLUH EP400 H3-3B NR3C1 UBXN4 TM4SF1 KNOP1 FANCC PURB MICAL3 DST GGA2 NECAP1 PCYT1A TPPP TEAD1 CD99L2 CADM1 SRGAP1 EMP2 TGFA SNAI1 SRF ZKSCAN5 KCNN3 NEK9 SAMD8 SNAP25 CSTF1 UCK2 TGM2 ERH KLF4 PAFAH1B2 UQCRB MBNL2 NAA50 UBE2G1 SNX19 PTPRF LAMC1 BMPR1B RUNX1 ZC3H14 RNF168 CDC25B GPN2 AGO1 RNF24 FOS SLC39A14 MGLL ZNF623 EXO1 ANAPC16 EIF2B2 DPM1 ISM1 NOL10 CLVS1 PSMF1 CNIH1 JARID2 PSMD11 XXYLT1 PDS5A DUSP6 SETD1B ADCY2 RFC3 LIPG MRPL32 CHMP4B DMPK POLR2J PRKD3 RAP1GAP2 KLHDC10 ACVR2B UGCG PAXIP1 ASXL2 BCAT1 ALDH3A2 MYLIP RPS6KL1 CTDSPL UBE4B LGALS8 GALNT7 SREK1IP1 SLITRK6 KIAA1217 YAF2 GCFC2 PRKCA GFOD1 PMEPA1 SLC7A1 LRRC75A EIF3F FAF2 XPO7 TMED10 KDM2A CEP170B EIF3M FOXN3 PPTC7 SEL1L E2F3 IRS2 TAF1C ZNF486 FARP2 EHD2 TMEM18 PAG1 CCDC6 CASC3 CBX6 TMUB2 MACF1 ZNF844 STAT1 KICS2 TNFAIP8 CACUL1 NFIB LIF VCAM1 TMEM252 AP1M1 MARCKS MCC SC5D ETV4 ARC RTKN REEP1 MYH10 KIF1C RHOV ANAPC7 MAPT SNED1 GLYR1 ATP1B1 ITCH HACE1 ATP8B3 ELFN2 PAX7 SERPINE1 IGFBP3 SNX1 C1QTNF1 PDE12 LAMC2 DEK RND3 TMEM231 DCUN1D1 PLCG1 NIP7 ZNF566 HEATR3 TP53INP2 ZBTB46 AACS MTFR1 DCUN1D3 VSTM4 MRPS27 ZNF578 PMS2 CDS2 ZNF317 NKAP GNAI3 PPM1E MTX3 OASL IFFO2 TCEAL9 EXOSC2 KIF2A ZFYVE21 KLF9 ANKRD13C ILF2 DOT1L ETNK1 MDGA1 CRTC2 YLPM1 RANBP17 DCAF8 TSLIG3A CSGALNACT1 TBC1D4 CLPTM1L THG1L RAD51D HNRNPA0 NUDT5 STT3A RANBP10 ELF2 ZHX3 ZNF324B ADGRF3 UQCC1 ZFC3H1 COL5A1 GRK3 NRBF2 ANLN WNT5A PPP1CB XRCC2 EYA3 MIA3 PRRX1 JADE2 NXT2 GXYLT1 MEGF10 QSOX2 NUPR1 KRABD5 RLIM FHIT TCF7L2 PRR22 HAP1 POU2F2 LLPH ITPRIPL2 SPAG9 TMEM123 PARM1 GPATCH2L JPT1 MAVS CSNK1G3 POLR1F SELENOI TOMM20 FAM20B KIF21A RBM22 CPOX CNOT6 SGMS2 MAL2 SHB MZT1 SLC20A2 RSKR SUPT16H ANKRD29 XRCC3 AKT2 HSPA9 MRPL35 CAD SCML1 PHACTR4 SUN3 PTPN14 SEPTIN8 PAFAH1B1 FOXJ3 DENND1B FMN1 RMND5A
